Gene lists read by software from the paper's tables and supplementary files (Rummagene). Names were converted to human gene symbols, whatever the organism studied; row order is not kept.

Genes (89): AHNAK2 AIP ANKRD12 ANKRD2 ATXN3 BOD1L1 C19orf53 C1RL CADPS CASQ1 CCDC116 CEP295 DACT3 DNAH14 DNAH6 DYNC2H1 EMG1 FAM220A FCGBP FHL2 GAST GKN2 GOLGA8K GRINA HMCN2 HTT ITPKB ITPR1 LEFTY1 LEMD3 LILRB4 LONRF2 LRRC10B MAN2B1 MAN2B2 MAP2K1 MAP4K1 MAPK15 MPRIP MRPS33 MSRB3 NACAD NACC2 OR5D18 OR5H15 OR6B3 PAICS PAK4 PHYH PKDCC PKP3 PLA2G6 PLCD3 PLXDC1 PPP2R2B PTOV1 PUM1 RAB6C RASA2 ROS1 RP1 RPS19 RUMY4 SAMD9 SESTD1 SLAIN1 SLC17A8 SLC9B1 SOX1 SOX21 SPHK1 SPRING1 SRRM2 SUMF2 TARS3 TENT5A TIFA TMEM151A TMEM232 TONSL TOP6BL TRAF7 TRNP1 TTN VIPAS39 ZDHHC3 ZMAT5 ZNF750 ZZZ3
Column: 41421_2021_322_MOESM1_ESM.docx-0-Gene
Caption: in Family 1, 29 in Family 2, and 52 in Family 3 (Supplementary Table **S1**)  Supplementary information

Paper: PMC8437987
